Paper: PMC10285224
Source: Rummagene, which extracts columns of genes from supplementary tables. Genes are given as human symbols even where the study used another organism, and not in the table's order.

Column: Data_Sheet_1.pdf-2-Target_genes
Caption: (10% donkey serum). The cells were then incubated with primary antibodies at appropriate dilutions (**Supplementary Table 1**)  Click here for additional data file
Genes (6): NOTCH3, GAPDH, SLC1A3, GFAP, CLDN5, NANOG
